Paper: PMC9687656
Gene lists read by software from the paper's tables and supplementary files (Rummagene). Names were converted to human gene symbols, whatever the organism studied; row order is not kept.

Column: biomedicines-10-02732.nxml--Not_Mutated
Caption: pathways, which could have a different weight on tumor progression and response to ICIs (**Table 5**)  Effects of pathways dysregulation in head and neck squamous cell carcinomaTP53NOTCH1/2CDKN2A/BPIK3CABRCA1/2ARID1ASOX2
Genes (38): AKT2 ARID1A BCL2L1 BCORL1 BRCA1 CCND1 CD22 CDK6 CUL3 DNMT3A EPHB4 ERBB2 FGF14 FGF19 FGF3 FGF4 FGFR1 KDM6A MTAP NFE2L2 NOTCH1 NOTCH2 NSD3 PBRM1 PIK3C2G PIK3CA PIK3R1 PRKCI PRKN PTEN RB1 SMAD4 SOX2 SPEN TERT TET2 TP53 ZNF703
